Paper: PMC6915936
Source: Rummagene, which extracts columns of genes from supplementary tables. Genes are given as human symbols even where the study used another organism, and not in the table's order.

Column: Table_1.xlsx-TableS1-Table_S1-Gene_Module_Annotations
Caption: published RNAseq dataset (12), as shown in Figure 1B (see Supplementary Figure 1A and **Supplementary Table 1**)  Click here for additional data file
Genes (63): RNASEK, GPHRB, ZNF385C, GAS2L1, PES1, ATP5F1D, GCC2, CA12, ZBTB11, UTY, CYP27A1, SCARA3, LMAN2, CAD, NDUFA2, PABPC3, CCNT1, EME1, SRSF3, LPAR6, ITIH1, LYL1, ACYP1, ITPKB, IDH3G, ZNF799, DZIP1, GIMAP4, DDX51, IFI44L, GEMIN4, MEX3C, S100A9, RASL11A, PAPSS2, SEPTIN9, H1-5, HNRNPA2B1, LENG8, ZNF420, ZNF860, S1PR2, GPATCH8, HNMT, PCDHGA6, H3C4, WDHD1, RAB29, ZNF45, ECSCR, TIA1, ZNF675, TRAPPC13, CIDEA, ZNF215, GPR174, ZNF662, KIRREL1, VPS28, PARVA, TRUB1, FLT3LG, CD63

Column: Table_1.xlsx-TableS1-Unnamed_10
Caption: published RNAseq dataset (12), as shown in Figure 1B (see Supplementary Figure 1A and **Supplementary Table 1**)  Click here for additional data file
Genes (42): IQGAP3, NASP, CNOT6L, TARDBP, DNAJC7, E2F7, TCTA, ING4, HNRNPA3, E2F2, EIF5B, PPP1R35, CEP85, GNL2, ATXN3, C19orf73, LMNB1, UFSP1, KHDRBS1, POLH, TRIM7, HNRNPA2B1, CREBRF, GAR1, SLAIN2, YEATS2, FRS2, MTFR1L, LRRFIP1, HNRNPU, IK, POU2F1, NPRL2, FRA10AC1, HNRNPD, HERC3, FOXM1, LPP, HNRNPA1, FOXD2, ANP32A, UTP3
